Paper: PMC13291070
Gene lists read by software from the paper's tables and supplementary files (Rummagene). Names were converted to human gene symbols, whatever the organism studied; row order is not kept.

Column: Table1.xlsx-Sheet1-RP5-857K21_5; Table1.xlsx-Sheet1-RP5-857K21_5
Genes (737): CMAS, TUBA1C, WNT4, MSRB3, PDGFA, IRF5, NME2, CEL, PABIR2, INHBB, PLPP5, DUSP4, TAF6, PDZD2, KLHL35, SIRPA, FOXC1, CERS2, FAM227A, OXCT1, SNX33, FBXO32, TIFA, KCTD15, SFT2D2, MFHAS1, DTNA, LRRC26, MIEF1, MAP1B, TMOD2, PAIP2B, SMPDL3B, ZNF287, TLCD4, CRTC3, SFMBT1, GALR2, MRPL9, KPNA1, RAI14, ZBTB34, PSMC1, CHPF2, COPG2, PHOSPHO1, PLCB4, BLOC1S1, ELAVL2, SUSD4, ANKRD44, MSX2, SKP1, ZIC2, CCDC177, NEURL1B, ITPKB, ACTR8, TMEM25, WDFY1, WFDC2, TONSL, MAP3K20, RPP25L, MORF4L2, GADD45G, JAG2, ARHGEF26, LRRC63, SH3RF1, LHX4, CCDC112, GNAO1, KCNN2, TPRG1, MECOM, CKAP4, FAM221A, SLC16A2, LSM6, CABLES1, BLVRA, ADCY6, GNAI1, CARMIL1, CYP2U1, GNL3L, ZNF783, ADARB2, HGH1, CRYL1, ENO4, STON2, TIPRL, ASAP1, MKI67, ARHGEF5, GFPT2, MBNL3, ARHGEF28, PLXNA2, COX17, LDLRAD3, SULT1A1, PROKR1, KLF4, TCAF2, XKR8, AKAP17A, TTC21A, IFT22, N4BP2L2, IMP3, TRIM44, MARVELD1, NTNG2, PEX7, ERCC6L, CKMT1B, CHST3, NALF2, NOS1AP, TRPM1, CACNB2, PIK3AP1, TP53TG3D, GLYATL2, HSPA6, P4HA3, CHRNB2, WNT7B, NKX6-1, RIMBP3C, PRR16, NEXMIF, BTBD6, ZG16B, RTL6, UPK3A, ZFP36L1, UBE2L3, ARFGEF3, PXK, HES5, CTNNA1, BCL6, MAP1S, MCC, EIF3CL, TEX30, HOXB13, FOXB2, CADM2, AHNAK, ICOSLG, WWC3, NPTX2, PPCS, PPP1R26, IKBKB, AUTS2, FAM110C, CAPS2, FHDC1, ZFP28, MRPS11, ZNF358, H1-0, RASA3, SLC30A4, NHSL1, ASH1L, NT5M, MRPS17, GAL, SNTG2, ENAH, MRFAP1L1, C6orf132, KIF26A, DCLK2, SGMS2, ELMO3, LRFN2, PAQR5, MRPL46, SDSL, BHLHE41, LARP6, MACROD2, NECTIN1, RPL7A, SOWAHB, CBY1, SEL1L2, CDC123, GDAP1, MAJIN, UBQLN2, GPR180, ZNF454, BACE2, RAD51D, C19orf12, JADE3, ENPP5, LOXL1, ZDHHC23, IGFBP3, GPC1, CFAP20DC, STXBP6, ITGA7, STEAP1, CCDC117, CD9, GLYATL1, FOXJ2, MCM6, DYNC2H1, MOB2, BRI3BP, GPR158, BMP8A, EFNA5, CHRNA7, PMF1, FAM124A, FXN, ARL8B, PARD6G, RAB25, TLCD2, CROCC, HSF2BP, APBA1, MROH1, DUT, CDKN2A, ZNF667, ZNF717, CAMK1D, GMFB, SP9, C3orf62, CEBPD, FBXL14, TSC1, ZNF43, SEMA6A, SCRT2, COL6A1, GRTP1, RASA4B, BOLA2B, DOCK7, RBM47, ZNF544, FGF9, RASA4, POLR2J2, EPHA1, HAS3, PPP2R3B, TMEM255B, NPDC1, MLPH, PTBP2, ADRB1, ROR1, TSPAN9, GATA6, AMER1, EPHA6, ZC4H2, RAI1, ENPP4, CXCL12, ANK2, ENOX1, AFAP1L2, EPHA7, ZMYND12, VIPR1, ESPN, JAZF1, SCN4B, ATAD5, KLK3, ADAMTS1, GREB1L, MAP2K5, ATP2C1, KLHL42, C1orf210, POLI, CTBP2, GNG12, CFAP251, RHOU, TRIM13, LAMB3, VLDLR, SAV1, SLC5A1, RHOT1, ALOXE3, PRPH, COX7C, YBX3, SAMD12, CNOT2, SOCS6, ELOVL7, CRYBG3, GPD2, ANK3, NUDT5, RTN4RL1, TJP2, LDB1, UBE2E2, SLC48A1, SAT1, CUZD1, TNKS2, C1orf21, CNTLN, C9orf152, GTF2H2, SULT1A4, TNFRSF1A, FOXP1, LPGAT1, WNK2, MFSD6, FLVCR2, NIN, ISL1, KCTD10, B4GALT6, ULBP3, MICALL1, SERPINB8, CNPY4, EFR3A, KLF2, RNF135, PRDM2, KNDC1, TMEM47, GSTO2, SNIP1, PTPN13, EPN3, ARHGEF35, EDN2, KCND3, METTL17, ZNF124, COPS6, SLC12A7, COG6, MICAL3, ELFN2, BARHL1, OPHN1, EBNA1BP2, CFAP91, MED22, MAML3, ZNF736, ASB1, TP53I11, HTR7, ALS2CL, ZNF507, KCNAB3, STEAP4, RAMP1, FECH, GTF2IRD2, TM2D1, DOCK5, CHMP2B, KCNQ4, RGCC, STUM, USP13, SLC1A1, RPSA2, PRXL2C, HNRNPH1, KRT80, ZNF829, ZNF471, PRDM9, GOLM1, ICA1, ZBTB16, GMIP, NEBL, EXT2, SLC12A2, ITGA3, ILDR2, DNAH5, CATSPERE, OSBPL1A, LRRC49, RCBTB1, BSCL2, UBE2E1, PRIMA1, ZNF713, CDCP1, FAM24B, ASMTL, MYB, IGFBP2, LCP1, RRP1B, TFAP2C, ZDHHC3, KSR2, HELLS, AK8, TSPO, CCDC88C, LPCAT1, SEZ6, HECTD2, OGT, DLG5, PABIR3, NME1, ZNG1B, PCGF6, RPL17, CARMIL3, IL15RA, RPS17, USP27X, CASZ1, FKBP4, STIM2, UCK2, RIOX2, KLHL20, IAH1, BBS10, SLX1A, TSPAN5, ANKRD36B, ATP10A, COL26A1, TMEM125, CDK2AP1, KLHL29, ROPN1, SIGIRR, MYZAP, RNASEK, DDTL, MORN3, RASD2, BCAS2, ATP8B1, NUDT14, GPR161, DIP2C, CACNB1, CKB, TBC1D30, PTPRJ, CYRIA, COL1A1, MAST4, JPH1, PTGFRN, ZNF365, RECK, GLIPR1L2, GPR37, DISP1, BMS1, SCGB1D2, CAP2, CYB561, RIMBP3, SULT1A3, DIPK1A, FAM180A, ZBTB10, ARL6IP5, KCTD1, ASAP2, ZNF568, GALNT3, H3C15, ARL4C, CKMT1A, DSCC1, UBB, ERO1A, AQP5, CLDN3, EHD3, GPN2, HS3ST1, CACNA2D2, RASEF, ISY1-RAB43, GGCT, NET1, RNF180, PPIC, POMT1, ZDHHC21, DBR1, VAMP7, DNAJB14, H3C14, ZNF510, ADAMTS15, EBF3, GTF2H2C, GFI1B, TLNRD1, MARVELD3, SMAD9, TMEM229A, PFN3, LEKR1, ARHGAP10, LRRC7, UBA3, IGBP1, BMP1, SLC6A11, RPL17-C18orf32, TMCO1, RNF152, SUPV3L1, ITGA5, BOLA2, IFT27, PTGES, NCS1, PEA15, KCTD8, ZMAT3, HSD17B10, GALNT18, KLF9, THRB, ARHGEF10, SIM2, UPK3B, BIN1, TBC1D9, TNS4, PYGO1, AK4, IRX2, FAM50B, COL6A2, ZC3H7B, GLRX3, GATAD1, GAS6, CXXC5, PMF1-BGLAP, KLHDC2, TP53TG3C, ZNF470, GORASP1, SLC67A1, ANKRD36C, DOCK9, CAPN14, SEMA4D, REPS2, ERC2, CDK20, B3GLCT, GALNT7, ARHGEF4, PRRG4, RILPL2, EMX1, SLC25A6, ZFP2, WIZ, PKD2, APH1B, ACKR3, DDX3X, OLFM2, PRKAG2, FBXW4, H2AC19, NLGN1, IGSF9, VASH2, KATNAL2, IL24, TSLIG2, NLRC5, PRUNE2, ISY1, NBEA, TTLL7, MAPK10, RMDN2, PMAIP1, ANKDD1A, NXPE3, LAMP2, MAGEB10, CANT1, HES2, ZNF267, KCNS3, TRPV6, COMMD7, FNDC8, TMEM185B, LRCH1, FRMPD1, FAM111A, HDDC2, PTPRE, GRHL2, GCOM1, MAP2, ESRP1, ERMP1, KDF1, MLH3, SNX16, DOCK6, ALPK1, MFSD2A, SLX1B, CDC42SE1, MPDZ, NIPAL2, CCDC122, PRKCD, PHF21B, USP47, MORC4, ELANE, SHISA5, ARL6, ST14, TUBA1A, PHF2, SPSB1, EGFR, SH3PXD2B, POLR2M, ZNF699, HERC5, ACAA2, RIMBP3B, ATP10D, SLC35E2B, TMEM132A, PCLO, CYFIP1, KIAA1549, VSIG10L, HSPA12A, CYFIP2, RANBP6, LIMCH1, APP, SLFN5, STXBP5, SLC9A2, KCNMA1, UAP1L1, AK1, SPACA9, TCHP, RANBP17, ZNF852, SMKR1, PLEKHD1, GABPB2, NETO1, BCL9, MYO1C, SLC22A15, LUZP2, PLK2, UBE3B, EXOSC7, H2AC18, NME1-NME2, TP53I13, LHPP, UBE2D1, NPL, E2F6, PIWIL4, CCDC7, LACC1, NUDT4B, RASGEF1C, FAT1, KCNQ1, CDCA7L, OLFML2B, ADGRA1, DPYSL4, DYRK2, PTPN21, IMPACT, TP53TG3, KCNG1, KLHDC8B, ANKS1B, TSPAN10, UFM1, IQCE, NOVA1, CABP1, TCF4, LYSMD2, FUT4, IGSF9B, CORO1B, PHAX, OAZ3
